Source: Rummagene, which extracts columns of genes from supplementary tables. Genes are given as human symbols even where the study used another organism, and not in the table's order.

Genes (1242): A1CF, A2M, ABCA1, ABCA5, ABCA6, ABCA8, ABCB1, ABCG2, ABHD5, ABI3BP, ACAA2, ACACB, ACADM, ACADSB, ACKR1, ACSL6, ACSM3, ACTG2, ACVR1C, ADAM12, ADAM28, ADAMDEC1, ADAMTS1, ADAMTS12, ADAMTS2, ADAMTSL3, ADGRG1, ADGRG6, ADGRG7, ADGRL3, ADH1A, ADH1B, ADH1C, ADH6, ADIPOQ, ADIRF, ADRA2A, ADRB2, ADRM1, ADTRP, AFF3, AGR3, AGT, AGTR1, AHCY, AHCYL2, AHNAK, AJUBA, AKAP12, AKAP19, AKAP7, AKR1B10, AKR1C2, ALDH1A1, ALDH4A1, ALDH6A1, ALKAL2, AMPD1, ANGPT2, ANGPTL1, ANK2, ANK3, ANKRD12, ANKRD40CL, ANKRD44, ANLN, ANO5, ANPEP, ANTXR2, ANXA3, AOC1, AOC3, AOX1, APC, APCDD1, APOD, APPL2, AQP1, AQP8, ARHGAP15, ARHGAP20, ARHGAP44, ARID3A, ARL14, ARMCX1, ARRDC4, ASB2, ASCL2, ASF1B, ASNS, ASPA, ASPM, ASXL1, ATAD2, ATF3, ATL1, ATOSA, ATP11A, ATP1A2, ATP2B4, ATP8A1, ATP8B1, ATP8B4, AUNIP, AURKA, AXIN2, AZGP1, B3GALT5, BACE2, BAMBI, BANK1, BBLN, BCAS1, BCHE, BCL10, BCL2, BEST2, BEST4, BEX1, BEX4, BGN, BIRC3, BIRC5, BLACAT1, BLNK, BMAL2, BMP2, BMP5, BMP7, BOP1, BORA, BRCA2, BTC, BTNL8, BUB1, BUB1B, BYSL, C11orf96, C14orf132, C16orf89, C1QA, C1QB, C1QC, C1S, C1orf115, C1orf162, C2CD4A, C3orf70, C7, C8orf88, CA1, CA12, CA2, CA4, CA7, CACNA1D, CACNA2D1, CACNB2, CAD, CADM1, CADPS, CALD1, CALHM6, CAMK1D, CAMK2D, CAP2, CAPN13, CAPN9, CASD1, CASP1, CASP5, CASP7, CASQ2, CAV1, CAVIN2, CBX2, CBX4, CBX5, CBX7, CCBE1, CCDC68, CCDC69, CCDC80, CCDC86, CCL11, CCL13, CCL19, CCL2, CCL21, CCL28, CCL5, CCL8, CCN4, CCNB1, CCND1, CCR2, CD160, CD163, CD163L1, CD177, CD1D, CD209, CD27, CD36, CD37, CD44, CD48, CD52, CD69, CD79A, CD8A, CDC20, CDC25B, CDC6, CDCA3, CDCA5, CDCA7, CDH19, CDH3, CDHR5, CDK1, CDK4, CDK6, CDKN2B, CDKN3, CEACAM1, CEACAM7, CEBPD, CEMIP, CENPA, CENPF, CENPN, CEP55, CES2, CES3, CFB, CFD, CFH, CFL2, CHGA, CHGB, CHI3L1, CHL1, CHP2, CHRDL1, CIBAR1, CILP, CITED2, CKAP2, CKB, CKMT2, CKS2, CLC, CLCA1, CLCA4, CLDN1, CLDN11, CLDN2, CLDN23, CLDN8, CLEC10A, CLIC2, CLIC5, CLIP4, CLMN, CLMP, CLU, CMA1, CMBL, CMSS1, CNN1, CNNM2, CNR1, CNRIP1, CNTN3, CNTN4, COL10A1, COL11A1, COL12A1, COL14A1, COL1A1, COL1A2, COL4A5, COL8A1, COLEC12, COX7A1, COXFA4L3, CP, CPA3, CPED1, CPM, CPNE1, CPNE8, CPQ, CR2, CRACD, CRACR2A, CRISPLD2, CRYAB, CSE1L, CSRP1, CST1, CTHRC1, CTPS1, CTSG, CTSO, CWH43, CXCL1, CXCL12, CXCL13, CXCL2, CXCL3, CXCL5, CXCL6, CXCL8, CXXC5, CYBRD1, CYP2C18, CYP2S1, CYP3A5, CYP4X1, CYRIA, CYSLTR1, CYTIP, DACH1, DCAF13, DCLK1, DCN, DCUN1D5, DDIAS, DDR2, DEMA1, DENND2A, DES, DGAT2, DHCR7, DHRS11, DHRS9, DIAPH3, DIO2, DIXDC1, DKC1, DLGAP5, DMD, DMXL1, DNAI4, DNAJB4, DNAJC12, DNASE1L3, DOCK10, DOCK2, DOCK8, DPEP1, DPT, DPYD, DSC2, DSC3, DSCC1, DSEL, DST, DTL, DTNA, DUSP1, DUSP5, E2F7, EAF2, EBF1, ECI2, ECM2, ECRG4, ECT2, EDIL3, EDN3, EDNRA, EDNRB, EFEMP1, EFHC2, EGFL6, EIF3B, EIF4E3, EML1, EMP1, ENC1, ENDOD1, ENPP2, ENPP3, ENTPD5, EPB41L3, EPB41L4A, EPB41L4B, EPHA3, EPHA4, EPHA7, EPHX2, EPHX4, ERAP1, EREG, ERO1A, ESM1, ETFDH, ETV4, EVI2A, EVI2B, F13A1, F2RL1, FABP1, FABP4, FABP6, FADS1, FAM107A, FAM107B, FAM13C, FAM162A, FANCI, FAP, FARP1, FAS, FASN, FAXDC2, FBLN1, FBLN5, FBXO32, FCER1A, FCGBP, FCRL3, FDCSP, FEN1, FERMT1, FERMT2, FEZ1, FGF2, FGF7, FGF9, FGFR2, FGL2, FHL1, FIGNL1, FILIP1, FIRRM, FLI1, FLVCR1, FLVCR2, FMO5, FNBP1, FOLR2, FOS, FOSB, FOXF1, FOXF2, FOXM1, FOXN3, FOXO1, FOXP2, FOXQ1, FRMD3, FRMD4B, FRZB, FUCA1, FXYD1, FXYD3, FXYD5, FXYD6, FYB1, G6PD, GAB1, GABRE, GADD45B, GALNT12, GALNT6, GAP43, GART, GATM, GBA3, GBP3, GCG, GCNT2, GCNT3, GDF15, GDPD3, GEM, GGCT, GGT6, GGTA1, GHR, GIMAP6, GIMAP7, GIMAP8, GINS1, GLIPR2, GNAI1, GNG2, GOLM1, GPA33, GPAT3, GPC6, GPM6A, GPM6B, GPR143, GPR155, GPR15LG, GPR171, GPR18, GPR183, GPR34, GPRASP1, GPT2, GPX3, GRAMD1C, GRAMD2B, GREM2, GRHL1, GRIN2D, GSN, GSTA1, GTF2IRD1, GTF3A, GTSE1, GUCA2A, GUCA2B, GULP1, GZMA, GZMK, H3-3B, HACD4, HAPLN1, HAS2, HBEGF, HCLS1, HDAC9, HECTD2, HELLS, HEPACAM2, HHIP, HHLA2, HIGD1A, HILPDA, HJURP, HKDC1, HLA-DMA, HLA-DOA, HLA-DPA1, HLA-DPB1, HLA-DQB1, HLA-DRA, HLF, HMGA1, HMGCS2, HOMER1, HOXB8, HOXD1, HPGD, HPGDS, HS6ST2, HSD11B2, HSD17B2, HSD17B6, HSD3B2, HSPB6, HSPB8, HSPD1, HSPH1, HTR2B, ID4, IER5L, IGF1, IGF2BP3, IGH, IGK, IGLL5, IGSF10, IKZF1, IL11RA, IL13RA2, IL16, IL18, IL1R2, IL24, IL6R, IL6ST, INHBA, IPO4, IQGAP2, IQGAP3, IRAG2, IRAK1, ISX, ITGA1, ITIH5, ITK, ITLN1, ITM2A, ITM2C, ITPR1, JADE3, JAM2, JAM3, JCHAIN, KANK2, KAT2B, KCNAB1, KCNIP4, KCNMA1, KCNMB1, KCNN4, KCTD12, KCTD9, KIF14, KIF16B, KIF18B, KIF20A, KIF26B, KIF2C, KIF4A, KIT, KLF12, KLF4, KLF6, KLF9, KLHL6, KLK10, KLK6, KLRB1, KRT20, KRT23, KRT24, KRT6B, KRT80, LAMA1, LAMA3, LAPTM4B, LCN2, LEF1, LEPR, LGALS2, LGI1, LGR5, LIFR, LMNB2, LMO3, LMOD1, LOXL2, LPAR1, LPCAT1, LPP, LRCH2, LRP8, LRRC19, LRRC31, LRRC8E, LRRK2, LY6G6D, LY86, LYPD8, LYVE1, MAB21L2, MACC1, MAD2L1, MAF, MAGI2, MALL, MAMDC2, MAN1A1, MAOA, MAOB, MAP3K20, MAP7D2, MATN2, MATR3, MB, MBNL1, MCM10, MCM2, MCM4, MCM8, MCOLN2, MDFIC, ME2, MEF2C, MEIS1, MEIS2, MELK, MEP1A, MEP1B, MET, MEX3D, MFAP2, MFAP4, MFAP5, MGP, MIER3, MKI67, MMP1, MMP10, MMP11, MMP12, MMP14, MMP28, MMP3, MMP7, MMRN1, MOGAT2, MPEG1, MRC1, MRGBP, MRGPRF, MRPS17, MS4A1, MS4A12, MS4A4A, MS4A6A, MS4A7, MS4A8, MSLN, MSRB3, MSX1, MSX2, MT1E, MT1F, MT1G, MT1H, MT1HL1, MT1M, MT1X, MT2A, MTFR2, MTHFD1L, MTM1, MUC2, MUC4, MXD1, MYBL2, MYC, MYH11, MYL9, MYLK, MYO1A, MYO5A, MYOCD, MYOT, MZB1, MZT1, NAAA, NANP, NAP1L3, NAP1L5, NAT2, NBEA, NCAM1, NCAPG, NCAPH, NCKAP1L, NDE1, NDN, NDRG2, NEBL, NECTIN3, NEDD4L, NEDD9, NEGR1, NEK2, NELFCD, NEXN, NFE2L3, NIBAN1, NKD1, NKX2-3, NLGN4X, NME1, NMU, NOP56, NOVA1, NOX4, NPM1, NPY1R, NQO1, NR1H4, NR3C1, NR3C2, NR4A2, NR4A3, NR5A2, NRXN1, NT5DC2, NTRK2, NUDCD1, NUF2, NUFIP1, NXPE1, NXPE4, OGN, OLFM1, OLFML1, OLFML3, OMD, ONECUT2, ORC6, OSBPL1A, OSBPL3, OTUB2, P2RY1, P2RY10, P2RY12, P2RY14, P3H2, PABPC1L, PACC1, PADI2, PAG1, PAICS, PAPSS2, PAQR5, PARM1, PARPBP, PARVB, PBLD, PCDH20, PCDH7, PCK1, PCOLCE2, PCSK5, PDCD2L, PDCD4, PDE1A, PDE3A, PDE4D, PDE5A, PDE7B, PDE9A, PDGFD, PDK4, PDLIM3, PDRG1, PDZK1, PDZRN4, PEG3, PELI2, PENK, PER1, PER3, PFDN4, PGCKA1, PGM5, PHF19, PHLDA1, PHLDB2, PHLPP2, PI15, PID1, PIGR, PIK3CG, PITPNM3, PITX1, PJA2, PKIB, PLA2G10, PLA2G2A, PLAAT4, PLAC8, PLAC9, PLAGL2, PLCE1, PLCG2, PLCL2, PLEKHA8, PLK1, PLN, PLOD3, PLP1, PLPP1, PLPP3, PLSCR4, PLXNA1, PMEPA1, PMP22, POLQ, POLR1G, POPDC2, POU2AF1, PPARGC1A, PPAT, PPBP, PPM1H, PPM1L, PPP1R12B, PPP1R14A, PPP1R3C, PPP1R9A, PPP2R3A, PRC1, PRELP, PRICKLE2, PRIMA1, PRKACB, PRKAR2B, PRKCB, PRMT3, PROM2, PRR11, PRSS12, PRUNE2, PSAT1, PSPH, PSRC1, PTCHD1, PTGDR, PTGER4, PTGIS, PTGS1, PTN, PTP4A1, PTP4A3, PTPN21, PTPN22, PTPRC, PTPRZ1, PTX3, PUS7, PYY, QKI, RAB23, RAB27A, RAB30, RAD54B, RAE1, RASSF6, RBFOX3, RBM24, RBMS3, RBPMS2, RCAN1, RCAN2, RCSD1, RDX, RECK, RELL1, RERG, RERGL, RETNLB, RETREG1, RETSAT, RFC3, RFX6, RGS1, RGS13, RGS2, RHBDL2, RHOJ, RHOU, RIOK3, RMDN2, RNASE6, RNASEH2A, RNF125, RNF150, RNF183, RNF186, RNF43, ROR1, RORA, RPP40, RRM2, RSPO3, RTKN, RTN1, RUNDC3B, S100A11, S100A2, S100B, S100P, SACK1H, SAMD13, SAMSN1, SAPCD2, SATB2, SBSPON, SCAPER, SCARA5, SCD, SCG2, SCGB2A1, SCGN, SCIN, SCN3A, SCN7A, SCNN1B, SCNN1G, SCRG1, SCUBE2, SELENBP1, SELENOP, SEMA6A, SEMA6D, SERPINB5, SETBP1, SFRP1, SFRP2, SFRP4, SFTA2, SGCE, SGK1, SGO2, SGPP1, SH3BGR, SHMT2, SI, SIAE, SIDT1, SIGMAR1, SKA3, SKAP2, SLAMF7, SLC16A7, SLC16A9, SLC17A4, SLC22A23, SLC22A3, SLC22A5, SLC26A2, SLC26A3, SLC28A2, SLC2A1, SLC2A13, SLC30A10, SLC30A4, SLC35D3, SLC38A5, SLC39A10, SLC41A2, SLC4A4, SLC51A, SLC51B, SLC52A2, SLC5A6, SLC60A1, SLC6A20, SLC6A6, SLC7A1, SLC7A11, SLC7A5, SLC8A1, SLC9A9, SLCO1B3, SLCO4A1, SLIT2, SLITRK6, SLMAP, SMAD9, SMIM14, SMPDL3A, SNAP25, SNRPE, SOCS2, SOCS6, SORBS1, SORBS2, SORD, SOSTDC1, SOWAHA, SOX4, SOX6, SOX9, SP5, SPARCL1, SPART, SPC25, SPIB, SPIDR, SPINK2, SPINK5, SPON1, SPP1, SPPL2A, SPTBN2, SQLE, SQOR, SRGN, SRI, SRM, SRPX, SRPX2, SSBP2, SSPN, SST, ST6GALNAC1, STAP1, STC1, STC2, STEAP4, STMN2, STON1, STX11, STYK1, SUCLG2, SULF1, SULT1A1, SULT1A2, SULT1B1, SULT1C2, SYNC, SYNE1, SYNE4, SYNM, SYNPO2, SYTL4, TACR2, TACSTD2, TAF1A, TAGAP, TAGLN, TBC1D16, TBC1D9, TCEA3, TCEAL2, TCEAL7, TCF21, TCFL5, TCIM, TCL1A, TCN1, TDP2, TEAD4, TENT5C, TESC, TEX11, TFPI, TGFBI, TGFBR3, THBS1, THBS2, THEM6, THRB, TIMP1, TKT, TLCD4, TLR3, TLR7, TMCC3, TMEM100, TMEM158, TMEM171, TMEM220, TMEM238L, TMEM35A, TMEM37, TMEM47, TMEM63A, TMEM97, TMPRSS2, TMPRSS3, TMT1A, TMTC1, TNFRSF11A, TNFRSF13C, TNFRSF17, TNS1, TNS4, TOMM34, TOP1MT, TOP2A, TOX, TP53INP2, TP53RK, TPH1, TPM1, TPM2, TPSAB1, TPX2, TRAF3IP3, TRAT1, TREM1, TRHDE, TRIB3, TRIM22, TRIM29, TRIM36, TRIP13, TRPA1, TRPM6, TSC22D3, TSPAN1, TSPAN2, TSPAN7, TSPYL5, TTI1, TTK, TUBAL3, TXNIP, UBE2C, UBE2T, UCHL1, UGDH, UGP2, UGT1A8, UGT2A3, UGT2B15, UHRF1, ULBP2, UNC5CL, UTP14A, UTP25, UTP4, VAPA, VARS1, VIM, VIP, VPREB3, VSIG2, VSIG4, VSNL1, VSTM2A, VWA5A, WDR4, WDR5, WDR72, WIPF1, WNT2, WNT2B, WNT5A, WWTR1, XCL1, XDH, XKR4, XPO5, XPOT, YTHDF1, ZBTB16, ZBTB7C, ZC3H12C, ZC3HAV1L, ZDHHC9, ZEB1, ZEB2, ZFPM2, ZG16, ZIC2, ZNF239, ZNF331, ZNF503, ZNF703, ZNRF3, ZSCAN18, ZZEF1
Column: Table1.XLSX-Sheet1-Gene_Symbol
Caption: Click here for additional data file

Paper: PMC9854115
